Paper: PMC6354559
Gene lists read by software from the paper's tables and supplementary files (Rummagene). Names were converted to human gene symbols, whatever the organism studied; row order is not kept.

Column: mmc1.docx-0-Protein_Symbol
Caption: Table S1Antibodies used for immunohistochemistry
Genes (23): CALB1 CALB2 CRX CTBP2 DLG4 EZR GFAP GJD2 GLUL ISL1 MKI67 OPN1MW OPN1SW PAX6 POU4F1 PRKCA PRKCZ PROX1 PRPH2 RARG RCVRN RHO VSX2
